Paper: PMC12530574
Source: Rummagene, which extracts columns of genes from supplementary tables. Genes are given as human symbols even where the study used another organism, and not in the table's order.

Column: pone.0333618.s002.xlsx-feature_selected_Transcript-HSPs-Human_Transcripts
Genes (6): HSP90B1 HSPA6 HSPA12B HSPA12A HSPA13 HSPA1L

Column: pone.0333618.s002.xlsx-feature_selected_Transcript-High_correlate_with_IBD-Human_Transcripts
Genes (23): BEST1 FCGR3A NLRP12 SLC22A4 PLAU IL6ST SFTPD MEFV ICAM1 JAK2 MTR SLC22A5 PLCG2 ABCB1 STAT3 IL13 ICAM4 SLC11A1 IL17F FCGR2A CARD8 NOS2 CXCL16

Column: pone.0333618.s002.xlsx-Selected_Host_Meta_Transcript-HSPs; pone.0333618.s004.xlsx-HSP_greater_0_9_correlated-HSPs
Genes (5): HSPA13 HSPA12A HSPA6 HSP90B1 HSPA12B

Column: pone.0333618.s002.xlsx-Selected_Host_Meta_Transcript-High_correlate_with_IBD
Genes (6): IL13 IL17F PLAU ICAM1 SFTPD STAT3

Column: pone.0333618.s003.xlsx-High_correlate_gene_with_IBD-IL17F
Genes (105): CLEC7A ITPA ICAM4 PNPLA3 PPARG SCN10A GCKR PLG FTO MTHFR NUDT15 CTLA4 CHRNA5 JAK2 CD6 TYK2 FCER2 SFTPD TUBD1 NOX1 AHR DLG5 SLC22A5 TLR1 FCGR2B SLC15A1 CARD9 SH2B3 CNR1 CFP LACC1 MYH7B NLRP3 ABCC4 ATG16L1 SH2D1A PTPN22 ADCY7 TLR6 SLC23A1 ICAM1 NR3C1 IL17REL NOD1 SLC22A4 PLAU MTR MEFV NELL1 FCGR3A MYO9B IL6ST IL13 ERAP1 MAST3 BPI LYZ ITGB3 TLR2 XIAP BTBD8 DBH TLR5 IL23R FCGR2A IL10RA NLRP12 CNR2 TPMT PLCG2 TP53 NOS2 CARD8 MUTYH NOD2 FLG FUT2 IL10RB GPR35 SLC11A1 C1orf141 TNFSF15 IL4R ITLN1 APC GLI1 YDJC KRT8 BEST1 MICA TNFAIP3 IL6R CRLF1 ANKZF1 SNX20 HOXC6 APOB SUCLA2 STAT3 ABCB1 IFIH1 BMP2 HFE TGFB1 CXCL16

Column: pone.0333618.s004.xlsx-HSP-greater_0_8-not_common_RF-HSPs
Genes (11): HSPA1A HSP90AA1 HSPD1 HSPA5 HSPA4 HSPA14 HSPA9 HSPA2 HSPA1B HSPA4L HSPA8
